Gene lists read by software from the paper's tables and supplementary files (Rummagene). Names were converted to human gene symbols, whatever the organism studied; row order is not kept.

Genes (35): IKZF1, TNC, FBLN2, PRRX1, CHD4, KLF6, BCR, PTCH1, MUC16, CDKN1B, FLT4, CNTNAP2, TRIM24, NSD1, ARID1B, NPM1, CCND3, KMT2C, FAT4, CD28, IL7R, LPP, KMT2A, ETV1, RPL10, CAMTA1, FGFR4, BCLAF1, PPP6C, MSI2, ABL2, AR, NR4A3, ESR1, QKI
Column: 41467_2021_26581_MOESM6_ESM.xlsx-Fig_S16-Fig_S16

Paper: PMC8568927
